Paper: PMC10858940
Source: Rummagene, which extracts columns of genes from supplementary tables. Genes are given as human symbols even where the study used another organism, and not in the table's order.

Column: 10565_2024_9852_MOESM1_ESM.docx-0-Target
Genes (13): KLRG1, CD19, SDC1, CX3CR1, BCL6, CD4, SELL, PTPRC, CD8A, FCGR1A, CCR2, ITGAE, CD44
